Paper: PMC11424476
Gene lists read by software from the paper's tables and supplementary files (Rummagene). Names were converted to human gene symbols, whatever the organism studied; row order is not kept.

Column: 43018_2024_810_MOESM3_ESM.xlsx-Figure2B-Assay; 43018_2024_810_MOESM3_ESM.xlsx-Figure2B-Gene2; 43018_2024_810_MOESM9_ESM.xlsx-Extended_Data_2a-Assay; 43018_2024_810_MOESM9_ESM.xlsx-Extended_Data_2b-Assay; 43018_2024_810_MOESM9_ESM.xlsx-Extended_Data_2c-Assay
Genes (366): EGLN1, CTRC, PTX3, AGRN, PLXNA4, CLEC4A, CD40, IL5RA, TIMP3, LTBR, METAP1D, HEXIM1, ICA1, CCL23, TNFSF12, PDLIM7, PTPRM, PRDX3, CXADR, HLA-E, PGF, IL22RA1, BCL2L11, CD58, TPT1, ISM1, NCK2, TRAF2, IL33, MEPE, CCL26, FXYD5, CCL28, GZMB, IL15RA, IL4R, PRDX5, CD40LG, TNF, FGF2, WFIKKN2, CCL25, MEGF10, LAT, CCL7, NUB1, NCR1, IL17D, TNFSF10, IFNGR1, SULT2A1, LAIR1, CCL13, SRPK2, FCRL3, PPP1R9B, CHRDL1, CNTNAP2, SCRN1, ENPP5, COLEC12, TNFRSF13C, CD22, CTSC, IL15, NRTN, IDS, F2R, CCL22, CXCL17, SCGN, CD4, LAMA4, CD200, FCRL6, TPP1, PKLR, SPINK4, PCDH1, PNPT1, CCL17, ANGPTL4, BID, CD244, FIS1, ACTN4, EPO, VEGFD, LILRB4, DNER, KLRB1, CRHBP, PREB, DAPP1, NFASC, CST7, B4GALT1, IL11, IL10RA, EPHA1, HGF, MILR1, PROK1, CD276, IL17A, SIGLEC10, LY9, CLEC7A, IL18, IL12RB1, IL10RB, VASH1, FABP9, SKAP2, NBN, WNT9A, CLEC4D, FGF19, CASP2, SPON1, PNLIPRP2, CCL20, WAS, EIF5A, CRLF1, IL18R1, SH2D1A, TRIM5, HLA-DRA, CXCL10, JUN, NUDC, GOPC, RABGAP1L, DGKZ, MGLL, PRELP, IL17F, AGER, IL17RB, ADGRE2, SMOC2, ADA, TNFRSF11A, BTN3A2, MAPK9, RAB6A, SPRY2, GMPR, SAMD9L, CEACAM21, OSM, VEGFA, NT5C3A, IL4, ROBO1, CD6, PSMG3, CD160, NPPC, ALDH3A1, SELPLG, HPCAL1, ITGB6, NCF2, IL1A, NME3, ARTN, CRELD2, MZB1, CCN2, RGS8, NCLN, PTPN6, AMN, IL16, LY6D, CLEC4C, CXCL6, SLAMF1, PSPN, ENAH, MLN, TNFSF11, JCHAIN, CXCL1, PLA2G4A, YTHDF3, FLT3LG, CCL11, EPCAM, LIFR, IFNG, ANGPT1, BSG, CXCL9, DNPH1, FSTL3, CDON, IL10, IL36R, FGF5, EDAR, CCL3, NFATC3, TNFRSF14, BTN2A1, LTA, CTSO, TNFRSF4, MMP10, FCAR, IL6, PSIP1, DFFA, SCGB3A2, TNFSF13, SIRPB1, ERBB3, CXCL14, TREM2, CKAP4, REG4, CD84, CD48, PARP1, AGRP, CLSTN2, CD83, LHPP, BCR, TRIM21, ARHGEF12, SLAMF7, CCL21, LGALS9, FCRL2, IKBKG, FST, CCL24, GZMA, IL24, IL1RN, SLC39A5, TBC1D5, PAPPA, IL1R2, BANK1, HSPA1A, HCLS1, KYNU, BACH1, COL9A1, FABP1, ITGA6, PIK3AP1, AMBN, CDSN, PRKAB1, TNFRSF13B, CD70, GLOD4, LGALS4, CD79B, DECR1, CRKL, FOXO1, SIT1, IL2, ESM1, IL2RB, ICAM4, IL12B, TNFRSF11B, PADI2, SHMT1, IL32, MAP2K6, GBP2, PON3, OMD, TNFAIP8, IRAK4, IFNLR1, IL13, CXCL3, ATP5IF1, EGF, CXCL12, IL20RA, NELL2, IRAK1, PTH1R, MMP1, PDGFB, KRT19, SERPINB8, DBNL, ITGA11, LGMN, LY75, RAB37, ARNT, TANK, KLRD1, SMPDL3A, MGMT, ENPP7, CD200R1, IL7, HSD11B1, CSF3, LAP3, TPSAB1, C1QA, DPP10, FKBP1B, CXCL8, SCG3, AOC1, TFF2, SCGB1A1, OSCAR, EIF4G1, DNAJA2, CEP164, TGFB1, NFATC1, SPINT2, ANGPTL2, ADAM23, GAL, ITM2A, MERTK, AXIN1, LSP1, IL20, CSF1, GALNT3, IL17C, CCL4, CRIM1, MATN2, IL5, NTF3, MPIG6B, IL1B, LRRN1, MYO9B, SIGLEC1, ANXA11, TLR3, MANF, PRSS8, LTO1, TGFA, FASLG, MVK, PLAUR, LAMP3, CLIP2, CLEC4G, PRKCQ, IL3RA, STX8, DAG1

Column: 43018_2024_810_MOESM3_ESM.xlsx-Figure2C-Assay; 43018_2024_810_MOESM9_ESM.xlsx-Extended_Data_2d-Assay
Genes (11): CD70, IL17A, IL2RB, FSTL3, FLT3LG, PGF, KRT19, CD276, CXCL10, B4GALT1, CXCL9

Column: 43018_2024_810_MOESM4_ESM.xlsx-Figure_3b-Gene
Genes (29): CCL4, CXCL8, IFNA1, IL12A, IL4, CCL11, IL17A, IL22, VEGFA, IL21, IFNA2, CXCL10, IL2, IL1B, IFNB1, IL5, CCL2, CSF3, LTA, CXCL9, IL10, IL23A, IL18, IL6, CSF2, TNF, CX3CL1, CCL3, IFNG

Column: 43018_2024_810_MOESM8_ESM.xlsx-Extended_Figure_1a-Assay
Genes (18): IL17A, IL1A, CXCL11, IL6, VEGFD, IL10, IL4, CXCL9, IL13, IL9, VEGFA, CCL2, IL18, IL2, CXCL10, IL22, IL3, IL5
